Paper: PMC9561855 (part 1 of 3)
Source: Rummagene, which extracts columns of genes from supplementary tables. Genes are given as human symbols even where the study used another organism, and not in the table's order.

Column: mbc-33-ar62-s007.xlsx-Run1-Gene_Symbol; mbc-33-ar62-s007.xlsx-All_Genes-Run_1
Caption: Click here for additional data file
Genes (414): PPFIA3 FKBP4 RPS14 VKORC1L1 PSMD2 YWHAQ DHX15 NAP1L3 ATP1A2 METTL3 ANXA1 TCOF1 SIRT2 ACTR3B EIF3M SOX6 RUVBL1 NACA RPSA CAT APRT MPST RPS2 PPIF NONO EIF3H ACTN4 CTBP2 HSPA4 HNRNPA1 UNC45A PARK7 PSMA4 RARS1 PRDX2 PSME3 PCBP1 TMED10 SKP1 CCDC172 HNRNPAB MRPS17 SGTA KHSRP TXN KRT1 SERPINB4 CHTOP STS MYL6 DSP PRDX1 RPN2 CTSD EEF1G SRSF1 DDX46 KRT10 RPL19 ATP5IF1 CCT5 HOMEZ LAMTOR2 ATP5ME YBX1 SNRPE BTF3 KRT13 ARPC3 HNRNPD TPM1 IGLL5 JUP RPS20 PDIA3 RPL24 ENSA KRT17 TUFM TRIM21 EIF5A PRKDC MMAB PCNA CCT8 RPL37 HNRNPL EEF2 ATP5F1C EI24 SSBP1 DDB1 ATOX1 LDHB SRRM1 SDHA CALR G3BP1 CFTR YWHAG MYO5C LYZ NPM1 RPL10A RPS6 TMED2 PSMC3 HSPA8 SLC7A5 ADRM1 MCM7 AHSA1 FLG2 RPL34 RPL36AL PKM SF3A2 PCBP2 PSMB6 AK1 YWHAE ATP5MC1 RBX1 PRPF40A PSMB1 TFIP11 MAPK3 COPS8 MYH10 SEC61B KRT78 ATP2A2 SNRPB RPL35 HRNR CRNKL1 BAG2 PRPF19 SUN2 HAX1 FLG RPL17 TMEM115 BAG3 CPSF6 MATR3 NOP2 ETFA PHF5A MCM4 SF3B2 PGRMC1 SOD1 RPL9 PHGDH PSMD7 HSP90AB1 TOM1 PPIE EFCAB5 SLC25A6 UBE2M RUVBL2 RBM17 MYO6 VDAC1 PPP2CB RPL15 TLN1 PRAF2 MCM3 CUL5 MCM6 SRSF3 DDX41 PSMB7 KRT6A DEK HNRNPM MYH14 EMD DNAJB11 BCAP31 GSTM3 RPS27L DHCR7 TMEM41A PRIM2 COMT TOMM20 SPC24 RSRC2 SMC1A RPS18 EIF4H YWHAZ DSC1 NCAPG UBL5 PPIA YWHAH KRT2 HSPA5 PSENEN TPM3 ESRRA PARP1 HNRNPA3 RPL30 IRS4 RFC3 LANCL1 DNAJC7 SAP18 FARSA PHB2 ALDOA RAB5C RPS13 EIF4B RBM25 TECR APOE TCP1 ANP32A CFL1 ANXA5 CSE1L DDX17 ABCD3 KRT16 RPS19 H1-10 LRRC59 PDCD5 DDOST PPIB ALYREF RANGAP1 H2AX IGF2BP1 PNN MCM5 TOMM34 AZGP1 TPM4 MDH1 TMEM33 DCD TRIM28 RPS16 STATH GTF2I MFAP1 COPE ATP5PB CRKL RPL13 CD99 SRSF2 CKB AKAP8 CNBP HMGN2 HNRNPK KRT6B MCMBP EPRS1 SERBP1 LRPPRC SREK1IP1 PSMD11 PSME3IP1 SNRPD2 TPI1 SUCLA2 PFDN2 CCT2 DDX3X PCMT1 ANXA2 KRT9 TUBA1A KCTD3 ARGLU1 MYL6B RPL35A RP9 ENDOD1 HSP90AA1 ATP5MG DARS1 SEPTIN9 RPL22 CCT4 RFC4 PABPC3 GPI KRT5 UBA52 SERPINB12 CLTC DNAJA3 RBM3 EEF1E1 ARL6IP4 RPS28 PPP2R1A RPS12 ATP5F1A ALDH18A1 SFPQ EXOSC1 VCP SNRPB2 MDK ENO3 CDKN2A RPL12 DSG1 RPL18 CASP14 TGM1 CANX DNAJB1 TGM3 CCDC124 HAUS8 ALDOC KRT77 KPRP TSSK4 UQCRH CCT3 RPS3A C1QBP SH3GL1 SPCS2 TFG CDC37 UBE2NL RBMX NUCLEOLIN DSTN RPL14 ACTBL2 MIF EEF1A2 XPNPEP3 KRT14 RPS4Y1 EIF3CL TRAF2 ATP5F1B FABP5 ACTB TAF15 RCN1 RPS7 TUBB2A SLC35B2 HNRNPA2B1 SNRPA PTMA CLTB COTL1 S100A14 FLOT2 HTRA2 TUBB4B MTHFD1 GAPDH RPS5 KRT80 GOLT1B RNF41 SUB1 ERP44 RPS25 PUF60 HSPD1 LAMTOR1 LRRFIP2 PAICS ENAH GRPEL1 CALML5 HSPA9 EIF3K DDX5 PGK1 ACLY PAM16 MYH9 KAZN LDHA PITPNB PSMA6 SEC61A1 RPS3 DNAJA2 RPL26 RPS10 HNRNPCL1 TMEM97 UBXN1 RPL6 RPL23 SCAMP2 FLNA GAR1 RPL31 SIGMAR1 EIF3G

Column: mbc-33-ar62-s007.xlsx-Run2-Gene_Symbol; mbc-33-ar62-s007.xlsx-All_Genes-Run2
Caption: Click here for additional data file
Genes (128): TUBB4B KPRP CRNN DSC1 DNAJB1 RPS4Y1 TUBA1A ALDOC SLC25A6 RPL35 SNRPE KRT6B PPP2R1A CCT5 KRT17 ATP5MC1 ARGLU1 PRDX2 ATP5F1A YWHAZ FLG2 DCD DDOST KRT77 DSG1 XPNPEP3 PGK1 RPS15 RPS3A PKP1 H2BC21 ASAH1 TRIM21 KRT10 DNAJB11 SCAMP2 AZGP1 KRT27 KRT2 COPE RPS14 MYO1D SOD1 RPL30 KRT13 TPM1 FABP5 RPL27A CFTR ESRRA LDHB CTSD KRT3 JUP UBA52 RPS5 KCTD3 ARPC3 DDX41 RPS10 ATP5F1C KRT78 ALOXE3 RPS28 LAMTOR2 TMED2 TPM4 KRT4 RPS25 TOMM20 MYL6 HRNR RPS7 KRT71 SAP18 LYZ RPS18 HSPA2 GAPDH GSDMA TGM3 COMT CDKN2A SERPINB12 RPS13 DSP SUB1 ACTB KRT9 RNF41 PABPC3 RPS3 KRT14 RPL22 KRT6A HSPA9 VDAC1 TXN TUBB2A HNRNPCL1 ACTBL2 MYH10 PRDX1 RPS19 TGM1 PRPF40A APOE ALB HSPA5 S100A14 KAZN RPN2 CASP14 KRT1 MYH9 MYO1B ATP5F1B ADRM1 ANXA2 RPL31 STATH EEF2 NEK1 HSPA8 RPL22L1 KRT5 KRT16 KRT80

Column: mbc-33-ar62-s007.xlsx-Run3-Gene_Symbol; mbc-33-ar62-s007.xlsx-All_Genes-Run_3
Caption: Click here for additional data file
Genes (197): MYO1B SFPQ PSMC2 CFTR G3BP1 QPCTL MYL9 RPS7 RPL13 CHCHD3 NES CCT8 RP9 PSMA3 PPP6R3 RPL22L1 KRT77 HSPA9 NHERF2 EIF3E EFTUD2 ARGLU1 MYH14 DNAJB6 NDUFAF3 RPLP0 LMNB1 CETN3 MYL3 TIMM50 ATP5F1A LAMTOR2 PHF6 SKP1 MRPL9 TMEM33 KRT9 PLXDC2 S100A11 ACTN4 PPFIA3 TOMM7 ATP5F1C STATH PSMC5 HSPA5 SNPH MRPL12 NUP93 ATAD3B RPS28 FABP5 NDUFA7 HSP90AA1 RFC4 CSE1L HAUS1 KRT2 LYZ BYSL NDUFV2 CUL5 KRT1 PHB1 MMS19 UBA52 KRT14 TUFM NUCLEOLIN SAP18 GADD45GIP1 AKAP8L PRKDC HRNR TGM1 DSP RPL26 TXN MAPK3 HTRA2 HNRNPM TFIP11 DCD MYH10 PRPF6 PPP2R1A H2BC21 AKAP10 POLD1 TECR CWC15 ESRRA TUBA1A GMPPA MYO1D EMD TFRC VDAC2 RPS3 SMARCE1 KRT80 CCDC8 CDC23 DDB1 MYH9 DDX41 RPS2 HSPA8 NPEPPS KCTD3 CANX KLK5 DSG1 PLOD2 KRT18 MLF2 CCDC167 BCL9L ALB LANCL1 SRSF1 ITPA KRT10 CAPRIN1 PLTP DSC2 PGK1 YBX1 COPE RPS19 VIM SLC48A1 DDX5 TGM3 IRS4 TPM4 EIF3B RPL6 KPRP RPS4Y2 ANXA1 RPL31 RPL23 PSMD3 PCMT1 SCO2 DNAJC7 CCT4 PABPC3 KRT16 LUC7L2 ACTG2 YWHAZ PRDX4 PNN KDM1A ARHGEF2 SSR3 YWHAQ PAM16 TSC22D1 LDHA IMMT RPL22 MCM7 RPS20 DHCR7 EEF2 RBMX RPS18 TMEM115 TMCO1 ATP1A1 ALG1 ACTR2 ZNF706 ARL6IP4 BAG2 PPP2CB EIF2S3 FARSA LAPTM5 MRPL14 KRT5 LARP4B KRT78 FECH RPS6 KRT13 KAZN KRT4 PRDX2 DNAJB11 EIF3I APOE CTNNBL1 IPO7

Column: mbc-33-ar62-s007.xlsx-Run4-Gene_Symbol; mbc-33-ar62-s007.xlsx-All_Genes-Run4
Caption: Click here for additional data file
Genes (1101): MAGED1 SYNRG MRPL27 RP9 SUB1 NDUFA9 ARHGEF12 DAAM1 PEX5 IPO5 GPS1 NCSTN DPYSL3 RCC2 SLX9 TCOF1 CALR UBE3C LIN7C PAWR SNRNP200 SNRPA1 PGAM5 SF3B2 GSTM3 SPECC1L AHSA1 TRIM28 PPM1G RPL9 DDX39A JPH1 MRPS35 ACADM CTU1 RFC2 SUCLA2 KRT17 DARS1 LMNB2 TMEM41B QPCTL SEMG1 CHP1 TTC27 EFHD2 HNRNPC PDLIM7 SLC25A3 RPL17 JUP OSGEPL1 CGGBP1 CDC73 SIGMAR1 SRSF1 FAR1 RPS9 RPL27A LPCAT1 CASP14 EIF3E ARHGEF2 XRCC6 POLR1C HNRNPM DDX18 C1QBP EXOSC2 CDK2 SPTAN1 SFPQ SRM LSM7 VDAC2 TARS2 CALU MRPL50 KRT5 GNL3L RPL35A NDUFA6 DHCR7 EEF1G DSP CAPZA1 RAD50 PDAP1 GNA11 PXMP2 UBE2I MRPS31 AP2M1 ARPC5 PKM RPS8 ABCF3 CHCHD3 DNAJB2 FLOT1 C19orf47 PALM MRPS7 CDC123 ALDOC NAP1L3 GPHN RPL12 MTHFD1L ITPA COPA L2HGDH KLHDC10 PSMC3 YWHAE RPS5 PHB2 NPEPPS FLNB TADA1 TMEM109 MARCKS MAPK3 DNM1L RPL21 PSMC1 IDH3A ABHD14B ENY2 PHB1 YBX1 PRKDC FBXO3 PABPC4 HNRNPA0 PPIA RCN2 EFHD1 SLC1A5 TXN GTF3C4 H1-10 MAD2L1 TWF1 TIMM50 BZW2 NPM1 SERPINH1 STOM SHMT2 RPL10A VANGL2 ACLY HEATR1 KRT1 RPL14 VPS35 FMNL2 BASP1 SDF2 MYO1D SRRM1 UQCRQ TPM3 AZGP1 TP53RK MRPL37 LRCH3 CHTF18 CCDC91 KARS1 KRT14 CDC45 RUVBL2 SEC16A NDUFA5 DNAJB12 ATP6V1G1 TMED1 EEF1D DNAJB6 RSRC2 ARAF EIF3I CDK9 PPP1CB HSPA5 CTPS2 PRPF19 PCBP2 MCL1 ARPC1A CDKN2A EPRS1 FKBP10 NKAPL SRSF6 INTS6 CMTM6 HSPE1 MAPK1 COMMD4 CLINT1 FBXO31 MRPL23 SNW1 GNG12 RAI14 PPIL2 PSMD2 DNM2 NDUFV2 RPS12 IRAK1 ADAR RAB5A MTHFD1 EIF4A3 YWHAB ARMC6 EFTUD2 KRT9 HSPA8 FECH ATP5MF ACOT9 RPS7 UBR5 SLC16A1 PRPF40A AGPAT2 HSD17B11 MCM5 AIFM1 PHKB MSH2 KPNA2 MOB3C DDX24 HNRNPAB NCLN PAG1 PFDN2 SDAD1 TMEM97 CSE1L MPRIP XRN2 ADRM1 PARK7 RFC5 RPL8 EXOC8 PKP1 RAP2B KRT78 TMEM11 UBA1 PTPMT1 INF2 AASS CUL5 RPL3 HARS1 PPM1F MTCH1 GNB1L NDUFB10 SARNP ADNP RPL32 THTPA NUP107 TARDBP LANCL1 STAU1 LDHA VIM PAICS RPS3 DERL1 COX14 RPS28 TMEM33 ABCF2 RPL11 TUBA1C IPO9 RPS13 CDK1 TUBB2A LGMN RPS21 KLHL7 RP2 VCP PCDH10 RPL23 LRRC59 ZNF24 HNRNPH1 TMOD3 UCK2 ANO10 LARP4 SMC4 MRPL16 WTAP LMO7 TUBGCP2 RAB13 POLR2E CCT5 COA3 KCTD3 UBTD1 NAP1L4 ACTR2 RSRC1 UQCRH GTF2I RPS25 ACSL3 HNRNPA2B1 HSDL1 CDC23 ATP1A1 ILF3 CLTC MRPL18 C8orf33 XRCC1 IMMT CEP170 ZC3H11A CLASRP GFPT1 CCT2 C1orf35 DSG1 GAR1 PARP1 NUP188 TMED10 POLR2K GMPPA TFIP11 HSD17B12 ACSL1 MCU SCRIB SNRPA CLTB SRP68 XPO1 CCT8 YWHAQ YWHAZ NSUN2 CCT4 ISOC2 RANBP1 HADHA PSMC5 TOMM20 NSF EMD FADS1 SNRPD2 COPS3 XRN1 CLSPN CLTA FARSA MYO1A METTL13 UQCRC2 PRKAG1 MAT2A HDDC2 OPA1 RRAS2 DHX15 ORC4 ARF4 YES1 ATP2A2 PDHA1 DDX41 ACACA DDX1 UBAC2 SYNJ2BP PCDH7 PPP3CC MARK2 VANGL1 NDUFS7 KLHL13 MCM6 GID8 RAB18 FYN EIF5A SRSF2 TLN1 ARL8A UFL1 DDX20 SFXN1 G3BP2 RRP1 GANAB PGP SPTLC1 RPN2 SDC2 RSL1D1 CTPS1 NDUFAF4 AMOT SPC24 CANX NCKAP1 MAP2K7 EDIL3 COPB2 DDX21 HACL2 NDUFB4 USP10 PRDX6 PUM1 LRRC7 TPP1 CCT6A GNB2 POLDIP2 DNAJA1 HPS6 AKAP8 LMF2 SLC25A17 ATP5ME SCAND1 RPL7 DIS3 LDHB DNAJB11 DHCR24 MFGE8 ZDHHC5 BCS1L NUCLEOLIN SCD FBLL1 MYO1B DCD ACTR1A HLTF APOB ELOVL5 ALDOA RPL22 PDK3 STK4 DNAJC10 CCDC167 RPS16 CTNNA1 RPS14 VPS33A AFG2A SPECC1 LIMCH1 PYGB GRWD1 FUBP3 CFL1 CAPZB HSPA9 XPO6 EPB41L3 PES1 NAT14 FLG GRB2 MTHFD2 EPB41L2 PPP1R12A ARL2 CCT3 PRPF8 DDX5 RPL6 RSPRY1 TARS1 GMDS HTRA2 NT5DC2 ASPDH SNRPB2 MTX1 LAMTOR1 YARS1 NFKB2 KRT77 ARPC5L DOCK7 NOB1 HSPB1 PPP1R12B TP53BP1 SACK1G CEP55 SMPD4 EIF3G ALDH18A1 SLC25A13 RAB1B PSMA4 MYH14 TUFM ARPC2 CTBP2 PFKFB3 NAGK TELO2 MT-CO2 CCDC172 RPS15A TPM4 GTF3C1 EMC1 CDC5L SAP18 ALAS1 TRIM68 RPLP0 CDC42BPA IRS4 MKRN2 DCTN6 FASN RAD51C HNRNPUL1 PPFIA3 CSNK2A1 RPL7A CSTA RPL23A PSMC2 NUP205 BUB3 BABAM1 PSMC4 PSMD6 PML RPL31 MOGS OCIAD1 PTMA UNC45A PPP6C KLC2 EEF2 RPS11 RFC3 NAP1L1 MFN1 PLCD3 TUBA1A PRDX4 TRABD KRT80 PSMA3 C19orf25 ARF5 BCLAF1 RFC4 COPB1 AUP1 ACTG2 LYN CPSF1 CCT7 PI4KA ATP5PO SLC25A1 SLC25A18 RPL27 RPL15 TOMM7 FAM133B ACTB IMPDH2 MYCBP2 DCTN2 TTC4 SNAP29 MSH6 UBA52 HRNR MYBBP1A KHSRP NDUFS2 RAD18 PABPC1 ERH H1-0 MCM4 PLEC ENO1 METTL15 PSMA7 RPS18 UBXN1 DSG2 BCAP31 PSMA5 RPS6 SLC25A4 EARS2 YWHAH TGM3 GNAS ARGLU1 RPL19 UMPS H2BC21 DYNC1I2 CNTN1 DBN1 MRPS34 CHTOP SIRT2 ARCN1 EXOC3 ERAL1 SDHA SMC3 MCMBP MAX EIF3K FBXO21 MRPS22 CNP SDF4 RARS1 EIF4A1 IPO4 KRT71 TFG MRPS27 ATP5MC1 RBMX UQCC5 MDH2 MRPS2 SHKBP1 NTPCR RABL2B DPM1 MRPL4 BTAF1 KRT8 CYC1 NHERF2 POLD1 SNRPE XPOT SIRT3 SLC27A4 CUL2 EEF1A1 LIMA1 TMEM115 TRRAP EHD3 ARPC4 MAGED2 MYO6 SMC2 CALML5 TUBB RER1 MCM3 POLE3 ARPC3 PPP2R1A SSR1 GNA15 MRPS15 RAN PSMB4 EPB41L5 TECR KRT18 CCDC47 RPS3A GNAI3 ORC5 HNRNPR PACSIN3 PRPS1L1 RAP1B TUBB4B TKT GPC4 ARF3 SNRPD3 DVL1 NDUFS1 MYH11 CTNNB1 POLR1D RPS10 SSR4 PGRMC1 CD72 LAMTOR3 NEFM TUBA4A MRPS25 TRMT112 TMEM41A MRPL13 MRPL11 TMOD2 TRIM21 CTBP1 EIF3L MYO1C SCO2 PELO MMS19 MORF4L2 ARID3B KRT16 TSEN34 GEMIN5 RUVBL1 SDHB ATP5F1C NEFL CTTN KRT2 PAM16 RNPS1 RPL36A TRIP13 WDR6 LBR DNAJC7 RPL13 RPS24 SMC1A HSPD1 SEC61B ANKRD54 SRRM2 DDOST TJP1 EIF2S1 FOXK1 ACTBL2 MCM7 TRUB1 ULBP2 HEATR3 MTMR1 ESRRA PPP1CC IPO7 EIF3B ACTR3 PKP2 FAM89A RPS20 LMNB1 TPM1 HSP90AA1 CDKN2C OXA1L KPNB1 CDIPT ANTKMT PSMB1 RDH13 RBM25 HSP90AB1 MRPL43 MAP2K6 ATAD3B SPTBN1 HACL1 SRSF7 RRAGA GNAI1 ZC3H14 SSB KIF1A TRAM1 TMEM177 RALY DDX28 NDUFA10 RLIM NDUFAF3 CDC42EP1 THRAP3 NDUFV1 CLCN7 AKAP10 RPLP2 MYO5A COPG1 TSSC4 ALDH1B1 IDH3G CDK4 MYL6B ETFB HNRNPU RPSA GNB1 SYNCRIP FAM91A1 NDUFA13 SVIL NLRX1 SNRPF PCBP1 PDIA6 ABCB10 IARS2 STT3A GADD45GIP1 CAPRIN1 RPL18A EIF4E2 ILF2 LYAR ENAH FAM184B DPYSL5 ACIN1 TRAPPC8 RAB14 KAZN RPL38 PRDX2 ESYT2 OAT LUZP1 ABCD3 CNOT1 COX7A2 KIF5B MATR3 CASK GPC6 PRMT5 EZR MYO5B PCMTD2 UXS1 DOCK11 ITIH1 SREK1IP1 TSPO ERLIN2 NOMO2 MLF2 SF3B1 RARS2 TP53BP2 CLPX SERPINB3 PCMT1 CFTR PHGDH HSPH1 SEC61A1 CTNND1 MRPS9 SRSF11 TMOD1 POLD3 ARL6IP4 LRRFIP2 NUBP2 PSMA1 PIK3R2 AP2B1 AAR2 MRPL10 ATP6V1A ATP6V0D1 LARP4B RPL30 TUBG1 PTBP1 STOML2 FASTKD5 YWHAG SLC25A11 SCAMP3 RPL28 DCTPP1 RCN1 PAIP2 PPIF SUN2 H1-3 KPRP MYL6 SIL1 SCO1 SLIRP IGF2BP1 NDUFS3 PPP3CA NDUFB5 MTG1 MYH10 LUC7L RPL7L1 COX6C CHD4 H2AZ2 RPS2 EIF3CL RRBP1 TSPYL1 CAPZA2 PPP2CB NUP133 CAD HELLS VPS4A NUP62 UPF1 ATAD3A PSMD7 PDCD2L RNF41 SNRPD1 FARSB NUSAP1 ATXN2L SAMHD1 GPRIN1 RPS4X SLC25A6 RPN1 NONO ATP5MG SDF2L1 GALK1 P4HB SEC13 AP2S1 IKBKG TMCO1 COPZ1 NDUFA12 RANGAP1 FLOT2 PRPF6 TMEM126A ELAVL1 LMNA CBY3 SSR3 DHX9 MYO5C MACF1 SLC25A24 UACA ATP2B4 SRSF9 DCXR TOMM22 FAF2 VTN BSG U2AF2 DNAJA3 TCP1 SPCS3 KRT10 MRPS23 RB1CC1 HK1 PSMC6 MRPL9 KRT6A HAX1 TP53 HSDL2 TMEM126B RPL24 RPS27L HADHB RPL26 TMPO CTSD SNAP23 ACTL6A MZT2B PPP2CA FTSJ1 HK2 NCAPG AIMP1 AGK PCNA NDUFA2 KRT72 COPE GNAI2 EI24 PKP4 TADA3 BAG2 BYSL ARPC1B FAM168A HNRNPK DDB1 LARS1 ATP5PD PFAS DLAT H2AC20 MYO1E NUP93 IFT81 ATP5F1A TUBB6 RPA1 CAND1 MYPOP DYNLRB2 DYNC1H1 IDI1 MAGT1 PDF PSMD3 IGBP1 PSMD9 HOMEZ NUMB ATP5F1B PRDX1 CS MDN1 HSPBP1 STUB1 PSMD13 REPS1 PTGES2 DDX3X MAPRE2 AARS1 SKP1 RPL36 STK10 PIK3R1 KRT6B FKBP8 RAB24 CPSF3 VDAC1 AP2A1 SSBP1 RPS19 COPS8 MYH9 DDX17 GSN RPL18 GPN1 UBAP2L CDK5 LRPPRC YME1L1 NFS1 DNAJA2 GAPDH EHD4 MRFAP1 POLDIP3 RPL4 HNRNPH2 RAB5C RPL35 OSGEP EMC4 UBL5

Column: mbc-33-ar62-s007.xlsx-Run5-Gene_Symbol; mbc-33-ar62-s007.xlsx-All_Genes-Run_5
Caption: Click here for additional data file
Genes (435): FABP5 PRDX1 RPL15 RPS3A MYH14 MYL6 SSR3 ZNG1A ADRM1 RPS28 UGDH KRT17 NDUFS2 PSMC3 PSMD7 MRPL12 AP2S1 GMPS CDK1 OGT KRT6A PCBD1 PCMT1 RPL35 TPM4 KRT36 DDX3X RPS4Y1 JUP EEF1G RFC4 TIMM50 TAF10 CDC73 DSG1 QPCTL SLC7A5 TUBB2A NOB1 CALML5 EXOSC1 NUDC TPM1 TMEM97 RPS14 SFN SMC2 HNRNPUL1 IRF2BP1 GOLPH3 COPE KIF1C MYO1C DDB1 MIF VPS4A RP2 TSR3 APRT ATP5MG PGP GSN NTPCR COMMD6 MRPS26 PAICS DBN1 LPO KRT77 PSMB6 RLIM DHCR7 VWA8 SCD KRT10 TECR RPL22L1 NACA TARS2 UQCRH DDOST UNC45A KRT6B PKM HSPD1 PPP2CB PIGR UBA52 NSUN2 EIF3H SNRPA UBAC2 SCAMP2 PSMB1 PGRMC1 KRT5 TPM3 LAMTOR1 RPS19 CCT3 MRPS9 DNAJA1 SAP18 MRPS15 ABCE1 TMED2 VIM RPL27A DARS1 EI24 EIF3G DNAJB6 RPL23 FARSA ARPC3 SDF2L1 SPTLC1 PPIA PM20D2 SDHA SKP1 GADD45GIP1 RPN1 GPX1 DOCK7 ALDH1B1 PDIA6 LDHA HSPB1 CLCN7 CUL2 PPP2R1A IGBP1 COMMD4 RPL22 SEMG1 PABPC3 EFTUD2 EIF3M AHSG CSE1L TMCO1 UBR5 HEATR1 DSG2 OAT MYH10 SRRM2 RPS20 GALK1 RUVBL2 ENDOD1 PSMC2 SIRT2 HAUS8 HSPA8 TGM2 TMEM115 KRT2 HSP90AB1 SNRPE UBXN1 MTFR1 TGM1 VDAC2 TOP1 STIP1 PSMD13 TFG XPNPEP3 PTMA ITPA H2AC20 EARS2 DDX5 VCP SDF4 COMMD1 ACTR2 DNAJB11 RPS6 CCT8 MDK TUBA1C LRRC59 DNAJB12 RPL21 SNRPD2 MCM7 SRSF3 ALDOA LAMTOR2 EIF4A3 PLOD2 MYL6B TXN TCP1 RCN2 SUB1 NONO VPS53 PSME3 KPRP ACADM RPL6 HNRNPK MYO6 ALYREF ATP5PB IMMT SEC61A1 DDX41 ANP32A MRPL9 ATG9A LYZ RPS7 DHCR24 RPS15 MCM4 KRT1 SNRNP40 EIF4A1 HADHB UQCC5 POLRMT SPECC1L PRKDC MCM5 RPL30 PSMC1 COPG1 RPL12 RBX1 CDKN2A RPL31 SNRPF NPM1 MTHFD1 LBR MYO1E GNG12 HNRNPM LRCH3 ACTB NUCLEOLIN PFDN2 SFXN1 NDUFV2 CDKN2C EIF3CL BTF3 PFDN6 HNRNPCL1 ALB PSMC6 LPCAT1 KRT18 NUP93 CTSD KRT9 UCK2 IDH3B CFTR MPRIP MYOC PTGES2 DDX28 POLR1G HRNR ATAD3B TOMM20 SHMT2 PCBP2 MRPS18B CGGBP1 GSDMA CEP55 SORT1 RPS3 MRPL21 KLK3 PHB2 ATP5F1C IDI1 PSMD2 FECH H2BC21 TUFM TIMM44 PHB1 ALDOC SLX9 CCT4 DPYSL5 YWHAG SLC25A11 IARS1 PAWR SPCS2 RBM17 RPS13 RPS18 CTBP2 SERBP1 ATP5F1A PGK1 SLC25A6 CUL5 RNF41 DSTN SRSF1 PSMA3 IPO7 KRT80 CYLD EPRS1 RAB1A CANX MYO1B DCTN1 NUP98 RPS10 ALG1 RPS27L DCTN5 ACTBL2 DNAJA3 IRS4 YWHAQ ATP1A2 TUBB4A STOML2 HSPA9 RPS25 UQCRFS1 MRPS17 LTF EIF4E2 KLHDC10 AIFM1 RPL13 YWHAE ARGLU1 ESRRA EMD MYO5A RUVBL1 RPL26 SMC3 CASP14 PPP1R12A PSMA4 TUBA1A CTPS1 KRT16 KRT75 UBA1 LMNB1 HAUS1 TOM1L2 PHGDH RPS16 MYH9 MYO1D DSP SCO1 SCO2 EIF3E TRIM28 SEC13 EIF3B HSP90AA1 AZGP1 AGK POLR1C ANXA2 NDUFS3 PCBP1 EEF2 DCD TGM3 SOD1 MMS19 ACTR3B PSMC5 STUB1 LRRC14 PEX5 DCTPP1 GNAS CAND1 RCN1 RPL9 POLE4 VDAC1 NSF PRDX2 GOLT1B RFC5 S100A11 TMEM33 YBX1 MLF2 CCDC8 FLG2 BAG2 HDAC2 ATP5ME NUCKS1 RPS2 HSPA5 KRT14 MRPL23 PCMTD1 SSBP1 COPS8 NDUFA13 PPP6R1 TRIM21 NDUFA7 NDUFB4 ATOX1 SDF2 PPP2R5D CHCHD3 KRT78 PFDN4 HNRNPA2B1 RPN2 HAX1 TSEN34 GLUD1 NUP133 ATP5F1B

Column: mbc-33-ar62-s007.xlsx-Run6-Gene_Symbol; mbc-33-ar62-s007.xlsx-All_Genes-Run_6
Caption: Click here for additional data file
Genes (1770): PCMTD2 NEFM AFG3L2 ARL6IP1 CBY3 RPL32 AARS2 PRDX1 LYAR RPL6 TRAPPC3 PCMTD1 EIF2S3 SMC1A ARHGEF1 TTC27 PTDSS2 CSTF3 CD99 RUVBL2 RPL31 TMUB1 KCTD12 WNK1 TMEM147 RPL10A MLF2 WDR81 HBD PPP1CC RPS11 PSMD2 PSMB7 TXN PHKA1 MED22 PLCG1 KRT1 PPP3R1 CANX BUB3 AARS1 PDHX TUBA4A PGM2 CPSF1 S100A8 AHNAK RIF1 ACAA2 VPS37C MRPL24 IQSEC1 NDUFB4 MLF1 HSPA14 RPL12 OPA1 KARS1 KRT4 PSEN1 KCTD5 CSE1L SMARCA4 CDC37 RPN1 FDFT1 BLMH MRPL1 DLD MIF SDHA RPL23A TSFM NAT10 PCBP2 PSMB4 ALDH18A1 UQCRQ EXOC2 TGM2 CLPX ELAC2 PAFAH1B2 MARCKSL1 ABCB11 CALML5 PARP1 ANXA2 ZW10 KLC1 ATP5F1B DPF2 SCD H1-4 DDX5 PKP2 PPP6R1 RTCA TAF10 RANGAP1 JUP MRPL46 USP30 B3GAT3 PGM1 STX5 COPS8 CCT6A NOP56 EEF1E1 DNAJA3 MRPS24 SEPTIN9 DDX39B KRT2 EIF4A1 C5 HMGN3 PUF60 GOLT1B POLR2D AFG2B NCAPD3 RBM4B EIF3M SKIC8 SYMPK EEF2 ARMC10 UBE2NL RAB11A POLE4 TAF9B PCNA SET EXOSC4 GRPEL1 GART TFB2M BZW1 QSOX2 RPS20 KRT8 PYGL EIF4B RAB5A NUDT1 RPS9 CEP55 EMC2 ARHGEF11 CKB C1orf35 SMS AP3S1 LUC7L2 RPL28 RANBP1 COPG1 TMED9 RAB3IL1 ACTBL2 GOT2 LAP3 HAUS3 VAT1 CNDP2 ATP8B2 SRPRB TTLL12 SFXN1 PSMA4 KRT17 RHOB RBM22 EXOC7 EPS15L1 U2SURP PREP ALDOA MYL6 CMPK1 CLTB SAAL1 CALD1 CRKL A2M HSPA8 DPYSL2 SNX5 EDC4 PDIA3 HDLBP BCL7A YIPF5 RAB10 NEFL YIF1B PSMD1 GLS DDB1 PSMA1 TIMCC CTNNBL1 RPL35 RFC4 PSMB3 MCM5 PSMA7 AGK PDHA1 FKBP10 ACAT2 CFL1 KRT27 TUBGCP2 GNAS MDN1 ACSL3 DPM1 DNAJC10 UTP20 ABCE1 RBM27 CTNND1 GPI MARCHF6 BUD31 TOMM20 ANXA5 ANP32E GANAB EIF2A HLA-B HAUS8 TYW3 VTI1A PPIA CCDC43 BAG5 TMEM70 KIF7 NAPSA BCAS2 ACTR1A UBAP2L ATP5PD MDH1 ATP6V0D1 HMGN1 DDA1 MCM7 UBA52 YBX1 SEC61B GEMIN6 TUBA1C PEX5 GPRIN1 GORASP2 COPS4 NACA GTPBP3 PGD NF1 RPL13A SNRNP70 THEM6 OS9 CD109 RPA3 RNF41 COPE GOLM1 SSR3 DLGAP4 VIM HNRNPA0 PRP4K ACADM GM2A DNAJB1 CCT8 PRDX2 KHDRBS1 DDOST BCLAF1 RPS3 ATP5F1A RAVER1 GMPS TPM4 HTATSF1 HRNR KPNA1 SEC11A DMAP1 LIMCH1 PPP1CA AGPAT1 RARS2 SACK1G MT-CO2 TMPO SLC35A1 C11orf58 MDH2 ETFB YIPF3 KRT75 PSMD11 RPL37A ACTB HNRNPM BTF3 GTF3C3 COL6A1 LIN7C DDX19B NTHL1 ETFA MYO6 CKAP5 SLC1A5 TOR1AIP1 KRT13 EZR FN3KRP ANAPC7 CRYZ PGAM5 C9orf40 GEMIN4 MAGOH EFHD1 SNX6 CCDC124 ARAP1 MRPL14 NDUFA5 DLST PGRMC1 FKBP4 AKAP8 DCAF12 KTN1 DARS1 HS2ST1 CPNE3 ATP2A2 ACAA1 NUP98 EIF3K PPP1CB RPL11 ARF3 SAR1A SMC3 IHH GPATCH4 RAB1B EIF5B RPL4 MRPL17 TARDBP LRRC14 SLC7A5 ADSL ECD CLPTM1L CMTM6 CHD3 SNRNP200 SPTAN1 LRCH2 SKP1 SRP72 KIF5B NUP205 SAP18 CNP MRPS34 ACLY ICMT USP11 NDUFS7 LDHA IARS2 CUL2 ACOT8 EIF3A FKBP3 S100A11 EXOC4 PACSIN1 KCTD15 MTHFD1 RAB32 ALDOC SPCS2 LBR HNRNPA2B1 IRS4 TGM1 CSDE1 TK1 YWHAZ EXOSC6 HPRT1 NUDCD3 CA2 PSMD9 SYNGR2 TXLNA ATP5PO HSPA5 KPNA2 EIF6 ARL10 ELP2 SQSTM1 SRP54 POM121C RPS19 ASNS RDX PRPF19 ATAD3A MTFP1 SNRPD3 LCLAT1 C8orf33 RBBP6 EIF3L UBA1 MSH2 RAI14 HNRNPR TPR MSN ALDH1B1 MCMBP RPS5 PABPC4 EXOSC2 DENR MASP1 VPS4A TXNDC5 RPS15A IPO7 UQCRH BCAP31 MRPS2 LMNA DPP3 ESYT1 RCOR1 SF3B1 BAG2 DNAJB2 MRPL27 YARS2 UBA2 RAD50 RBM17 PSMC2 EXT2 PSIP1 SHMT2 RAD23B PTBP1 UNC45A MRI1 SRP14 MOCS3 ILF3 ESRRA VPS33A ATP5F1D RPS10 TOMM22 UBE2M SERPINC1 RARS1 TSPO FASN GNL3 YWHAE SRRT YTHDF3 TJP1 SPAG9 CDC42EP1 ACAD8 MRPS14 MYO18A CSTF2 KAZN RPL15 RAB21 PSMC1 ARL8A MTA2 HADHA CCNB1 PTPMT1 MRPL10 RBM7 CKAP2 NDUFA9 DCTPP1 TTK SDHB ERLIN2 MMS19 GMPPB CSNK2B RETN CTNNA1 HK1 NUP85 DDX47 TNPO3 STK4 OSTM1 AIMP2 CCT2 MRPS9 SEMA3F HOMEZ MSTO1 IDH3A KLHL7 PARK7 USO1 COPB1 RPS12 REXO2 SON CAST PPT1 NOLC1 MON2 RPL22 MCM8 DPYSL4 TMEM115 TUBB2B LRRFIP2 DPYSL5 LRPPRC TACC3 RPL7 CSNK2A1 BAG4 NONO ALB C3 GMDS MRPS23 FN1 ZC3H15 SCAMP4 IRAK1 ARL1 RPS25 PDCD2L UACA SLC25A24 MYH9 DHRS4 CLTA NECAP1 PCDHGA10 ADRM1 IPO5 TELO2 DTYMK SUDS3 NUP160 ITLN2 HMGN2 CLPTM1 ATAD3B PMPCB DSG2 RER1 H2AC20 HNRNPD HNRNPH1 MYBBP1A PCBP1 GINS4 TRA2B OSGEP SRP19 YWHAG TUBB6 PIN4 WWP2 SF3B2 ACTN4 DNAJC12 IGF2BP1 TPI1 TUBA1A CRBN SLX9 HSPH1 PAH SNRPA1 TAP2 HSP90B1 PPAT KRT6A TCP1 CSTA POLR2C COMT FNTA MRPL23 DHCR24 RPS8 FTO SMARCC2 DCTN1 MRPL9 HSPE1 ARPC3 GSTM3 AP2M1 EEF1G SF3A1 RSU1 RPL36AL VPS29 RPL8 SCAMP1 IQGAP1 COX4I1 WDR26 RPS15 DNTTIP1 IDH3B LIMA1 MOB4 EHD3 SERPINH1 ABCD3 ELAVL1 HSD17B10 SRP68 EIF5 PTMA LEMD3 NASP KRT78 HELLS TMEM33 MRPS31 NUDT10 MNAT1 YME1L1 SDF2L1 NME6 PPP2R2A EFHD2 SGPP1 SMARCE1 MAP3K3 SLC25A5 LCMT1 DFFA REEP3 PSMD14 TAF6L SBF1 TFAM B3GALT6 PPP2CB YBEY EI24 C19orf25 ZC3HAV1L IARS1 SLC39A14 STT3B MOGS IRF2BP1 RFC2 PRRC1 RPS24 SRSF1 PFN1 ZBTB33 CIRBP VPS52 APRT SOD1 RPS6 MAGT1 LMAN1 JAGN1 SH3GL1 TUBGCP6 PEX13 HSPB1 DNAAF3 NANP RPL35A PRDX3 TTC19 RHOT2 SFPQ CAP1 ECHS1 OGFR CHCHD3 EIF2S1 PLOD3 NCAPG2 SNRPB2 ARFGEF2 ASPH TMEM41B GRB2 RAB24 RAB18 DHPS UCHL3 APOM DNAJC7 NUCB1 NCAPH LARP4 BAG6 PKM DHCR7 ATP5PB YWHAB PHB1 TBC1D9B MYH10 RFC3 UBL7 NHERF2 SUB1 DIABLO DOCK7 TXLNG KRT71 DES TFRC GNAI3 ZYX H1-10 SLC3A2 EIF3H SLC30A9 KRT16 PEX19 PDCD6IP MCM6 TNPO1 RPL3 FLNB RRAS2 STAT1 CHMP4B ABCF1 SDF4 SYNGR1 LRRC47 MYH14 PITPNB YIPF6 POR METTL15 FUNDC2 CCT3 PCMT1 NPC1 SLC25A3 CDK2 PDK3 XRN2 NDUFAF3 OAT FBXO21 EMD ADH5 TUBGCP3 SNRPF EXOC3 CCDC47 CTPS1 RPLP0 SLC26A6 HNRNPU TFG L2HGDH LPGAT1 HMOX1 NPEPPS ATP6AP2 CCDC12 AGPS RP9 PCBD1 SORD HNRNPA1 NCAPG HARS1 PGP SLIRP NCCRP1 EXOC6B ST13 RBBP4 EIF4G1 SCRIB NUP54 CLEC11A SRSF8 RABL2B CD2BP2 MBOAT7 AIMP1 IPO8 NSMCE4A APOB PXMP2 TRMT10C HLTF KRT80 KCTD2 VBP1 GDI1 CFTR EIF3E MYO5B REL ACACA DDX41 MRPS28 DDX6 IMPDH2 NKRF MRPL13 TECR GPAA1 PRKCSH ATP1A1 LPCAT1 MSMO1 TCP11L1 VPS26A SGTA CEP43 ATP2B4 UBL5 HLA-A DBN1 RFC5 RPS4X CALML3 ANXA7 STX18 CWC15 ATP5F1C ATP1B3 TUBGCP4 SNRPB STT3A MATR3 RPLP2 CTBP2 ARHGEF2 TMEM101 CAPZB TMEM109 SNRPE HMOX2 LUC7L3 NOMO2 NLN MYO5A EEF1A1 PSMD6 EMC1 WBP11 AHSG TRAP1 RHOG ACIN1 PLS3 PSPC1 TMED10 SNAP23 POLD1 CERS5 MRPS18B SERPINB12 SLC66A2 TAB1 DDX20 ANP32B CAPZA1 UGGT1 RPL30 LARP4B PPIB MAT2A CKAP4 NUP93 SEC22B KIF11 SPECC1L AHCY HYPK HAUS6 LMNB1 DSC2 KLC4 PRMT5 KRT5 SUPT16H XPO5 PLOD2 SIGMAR1 SEL1L PSMA2 EVI5 TUBB4B RPA1 NDUFS2 UCHL5 CDIPT TNRC6B BRI3BP SYAP1 FANCI CHTOP PSMB1 SRSF6 NUFIP2 LTV1 SLC4A1AP RANBP3 CACYBP LMO7 RSRC2 ATP5MC1 EIF4E2 RPL34 DYNC1I2 DDX39A USP9X EMG1 TMEM9 COPB2 TSPYL1 PSMD8 MRPL37 GFPT2 HSD17B12 SCFD1 DNM1L GALK1 RNF123 ANXA6 TCERG1 RRP15 PA2G4 POLR1C TSC2 LMF2 CPVL TM9SF2 TADA3 WDR11 RAB2B RHOC PYGB ATP6V1A TMX3 SPC24 VKORC1 PAFAH1B3 MXRA7 PAK4 FADS1 P4HB LMBR1 SIRT3 SERPINB4 TIMM50 UBR7 H1-0 HSPA2 MAD2L1 PSMD13 ALYREF MARCKS GNAI2 EIF3F RPL18 THADA FUBP1 CDC42BPA SF1 FBXO31 TTC21B KRT18 GPN1 GIGYF2 TBCA GPS1 DNAJC19 YARS1 F5 GDI2 HSPA9 PSMC3 SIRT2 HM13 DPYSL3 PDIA6 RPL14 PFKM FARSA TRMT112 PSMC6 KCMF1 SRSF11 IGBP1 ZSCAN30 NTMT1 SSBP1 PPA1 CHTF18 TAF15 SMARCB1 GIT2 NOP2 BSG DDX17 TMED4 CDC45 PDLIM1 HSPA4 EIF2B2 RPN2 MYO1D NUDT5 FH SF3B4 RPL26 NAA15 PNO1 DIAPH1 EIF3B MYO1E APH1A FMR1 HSPA4L TARS2 PRAF2 RRM2 RPL21 PRDX6 SDF2 TOP2A RBM15 POLR2E HDAC2 RBM25 ALDH9A1 TLN1 YWHAH PRPS2 XAB2 PIGS RAP1B TIMM44 AKR1B1 SLC25A6 SSR4 GTF2I RANBP2 RPL7A VCL KHSRP HSP90AA1 SEC23B SFSWAP RPL38 RPSA RALY TMED5 ECPAS ILF2 RAB9A RBFOX2 H2AZ2 MAPRE2 RCN1 EIF4H XRCC6 ABHD12 ENO1 MYCBP2 PABPC1 IPO9 SURF4 EIF1 TOP1 ATP6V0A1 COPA AIFM1 TEX10 ANP32A COTL1 SLC6A15 RELCH DDT CUL5 APOD NPM1 SYVN1 SRRM1 REEP1 CASP14 EWSR1 APOE NDUFAF4 TLCD4 DBT PRPF8 EDF1 AP3B1 REEP2 PAICS ARPC2 HSD17B11 RNF213 MYO1C DNAJC2 PLCG2 WDR18 CAND2 LARP1 ZNF24 FAM91A1 EARS2 CCNC NTPCR UBAC2 SLC35B2 STAG2 NARS1 KIF1C PPIL4 SCAMP3 GET4 USP5 TAGLN2 CROCC ACTN1 RPL13 RRP1 MCFD2 LARS1 ALDH1A2 NIPSNAP1 G6PD SUN2 CD2AP POLE3 MAVS TMEM208 RAB5C TBL3 TPM1 PPM1L CTH DCD PRXL2A UTRN PDIA4 EPRS1 PPP2R1A BLVRB AHSA1 RPS6KA5 GOLPH3 CLTC MAPK3 CAND1 SERF2 TKT RPS14 CTTN RPL23 ARFIP1 CPSF6 MRPL11 PLK1 PNP CAD NOC4L AAR2 ARL6IP4 WDR77 MRPL28 TUBB1 MCU WTAP ATP5MF CYB5B MRPL41 PSMA3 DDRGK1 YIPF4 CHMP5 HNRNPA3 SSR1 TSG101 TPM3 MZT2B MPRIP CDC42 CALR HNRNPL BZW2 PIAS1 TMT1B RTN4 HEXB RPL24 XPO7 CYCS HADH DDX42 UBR5 LZTS2 CEP170 SREK1IP1 IST1 NUDT16L1 TUBB GOLGA3 SF3B3 HSPA6 NUCKS1 PTMS FSTL5 RPL9 FOCAD FLAD1 LTN1 TBC1D4 NUDCD2 HCFC1 HADHB PLRG1 HMGCS1 G3BP2 CALU MLEC ELOVL5 VPS53 MCM3 LTF SMC4 DNAJB6 MAP4 C9 TMEM128 CCT5 DNAJB11 SMARCC1 ATXN2L VWA8 FLG2 UQCC5 GLUD1 FUS PPP1R12A HERPUD1 ZNF646 NME1 RPS16 EBP DDX46 UBE2L3 NAA10 FLG KRT10 PPM1G STRN POLD3 DNAJA1 THRAP3 CDS2 MRPL22 NSUN2 RABGGTA HSPD1 ARG1 MRTO4 SEC23A CUL1 HSD17B4 PFDN2 ACTR3 TIMM23 LRRC59 MACF1 VCP AKAP12 VDAC3 CASP8 TMEM43 COPS3 PSMD7 UPF1 GLRX3 HSPBP1 NUP133 MTREX FLNC CHUK ACTR2 VDAC1 NCAPD2 RAB14 CETN3 SNAP29 TP53RK C1QBP KRT77 PSMD3 SPNS1 XPOT SCAMP2 STIP1 MYO1B MTARC1 SRA1 RAB31 MTG1 NCBP2 HUWE1 PNN KPNB1 INTS2 KLHDC10 SRRM2 LCK ZMPSTE24 CDK9 SYNCRIP MTPAP ATP5ME COPS5 ACBD3 RNASEH2C NAGK H2BC18 RPL27 FXR1 TGM3 PAIP2 DHRS7B ARHGAP44 SNRPA PHKB FABP5 HYOU1 RAN CDKN2A TRAM1 M6PR PRPF40A EIF2S2 IGF2R PIH1D1 SCO1 SAE1 TBCD IPO4 DYNC1H1 DCUN1D1 MIA3 UBE3A NSF PDXK MRPL47 EIF3I ENDOD1 CLCN7 FLII RPS21 ARID1A GLA ATXN10 DDX3X EIF4A3 PRPF6 TRIP13 ARPC4 FLNA MTDH DSP RSRC1 FBLN1 CCDC8 PRPSAP1 CNN3 GSTP1 ACTR10 ARL6IP5 SEC24A GNAI1 CS NUDC MTHFD1L CTSD SRSF4 DRG1 XPO1 MYL6B IGF2BP2 RPS28 MTHFR PDLIM7 PFN2 PIP TBC1D10A ARF4 CDK1 LANCL1 SCO2 DHX36 EIF4E TMPPE PTCD3 NDUFS3 SNW1 ESYT2 BPNT1 CUL3 UBTF PDE4C HAT1 RBM3 NCLN NUP107 PPP3CB PRKAR2A EHD4 YWHAQ HACL2 RPL36 RSPRY1 GATA6 TRIM21 LYN PSENEN ACOT9 RCN2 APEX1 CDC27 EXOC8 GGA1 RPL5 EIF4EBP1 TMEM161A TARS1 TFIP11 XRCC5 SLC25A17 TPM2 RNASEH2A TMEM97 SRSF7 CCDC167 XPNPEP3 OSBPL9 PPM1F ITPA RBMX RPS7 CDK4 AZGP1 LDHB UQCRC2 VDAC2 PSAT1 SIRT6 MORF4L2 ADSS2 FEN1 TMX2 SPTLC2 COPZ1 C6orf47 LMNB2 SUPT3H THTPA RPS18 AFG2A BPIFA1 PELO PDAP1 DSG1 RLIM HCCS TMEM41A TOMM34 PSMC4 SVIL MCM4 KRT9 LZTFL1 PLTP RHOA TSLIG3A COPS7A SEC63 WARS1 AMFR VPS35 PHB2 ENAH ALG10 LSM4 PIP4K2C AQR RPL37 DDX1 UBXN1 SCRN1 EIF3G PES1 ABCF2 NAP1L1 TPT1 MAGED1 CPNE1 UMPS G3BP1 BYSL SEPTIN7 PAWR DNAJA2 HK2 AMOT SMAD2 ATP6V1B2 POLR3H IDH2 C2CD2L RAC3 ATIC NAMPT RPS2 REEP5 MMAB HEATR1 PRDX5 TSSC4 PGRMC2 SF3A2 CDK6 SNRPD2 PSMD4 EEA1 ARHGDIA NUP188 RCC2 CLEC2A NAP1L4 NDE1 ATP6V0A2 CUL4B RAB7A DHX9 SF3A3 EIF3CL CDC123 ERGIC3 GNAQ MTAP SAMHD1 MRPS26 PHF6 SBDS HSDL2 NDUFA13 LUZP1 EIF3J ITPRIPL2 TMA7 PYCR2 TMEM209 RPP14 RNPEP CNOT1 MAPK1 CDC5L CERS2 OGT FAF2 HINT1 DUT CMTM4 PRR14 SLC16A1 MAGED2 AP1M2 TUFM SSB SYNJ2BP ELOVL2 ERC1 EIF5A UCK2 DAD1 QPCTL ABCF3 SEC16A LAMTOR2 LRCH3 TALDO1 FLOT2 THEM4 MCM2 SYNRG EBNA1BP2 PFAS DERL1 ARCN1 GNB1 OXA1L STOM SMU1 PSMA5 WDHD1 CCT4 CUEDC2 DDX21 SMARCD3 PDCL3 RPL19 SRSF12 HNRNPAB DCTN6 SMARCA5 NOB1 ATP6V1E1 RPL17 TSNAX DPM3 LDHC PTER HSP90AB1 CETN2 ARGLU1 GAPDH IPO11 EXOC1 FARSB PGK1 HDDC2 AK2 PSMD12 VTN PMVK SLC48A1 SYS1 PPIL1 SLC39A10 PSMB5 CYB5R1 THOC6 ATP6V1D RUVBL1 SMC2 HAX1 DCXR PRPSAP2 CCDC172 COMMD1 RRBP1 PFDN4 SEC61A1 HNRNPC YY1 HNRNPK TCEA1 SERBP1 NCKIPSD ABCB10 DTD1 MSH6 EEF1D STARD3 SPTBN1 PSME3 EFTUD2 OTUB1 STOML2 TMEM18 TBCB DHX15 FANCD2 RPL27A BTAF1 TMOD3 RPL10 ERP29 PLEC SND1 NUP210 PSMB6 GMPPA TCOF1 PSME2 RAD51 RPS3A EEF1B2 PPP1R42 PHGDH DLAT SPCS3 CCT7 AUP1 KRT14 RPS13 EMC6 MYL4 SPECC1 PSMC5 TMED2 MGARP NKAPL CLIC1 TRIM28 SPTLC1 ACAT1 MKRN2 TUBG1 SHMT1 GOLIM4 DCTN2 NUCLEOLIN CDKN2C CRNKL1 DNAJB12 PRKDC FAR1 SUGT1 PRPF39 APOA1 HDGF GEMIN5
